Paper: PMC6923604
Source: Rummagene, which extracts columns of genes from supplementary tables. Genes are given as human symbols even where the study used another organism, and not in the table's order.

Column: v1.xml-Table_1-Gene
Genes (9): BDNF, CCL2, CRHR1, GAPDH, IL10, IL6, KITLG, NGF, NR3C2
